Gene lists read by software from the paper's tables and supplementary files (Rummagene). Names were converted to human gene symbols, whatever the organism studied; row order is not kept.

Genes (537): RABEP1, POLR2G, NLRX1, VPS37D, ACAT1, RPS12, SLC27A4, COL21A1, PAN2, VPS25, EIF4A3, MRPL10, RPS25, PIGF, CAMK2B, RPL27, YBX3, NARS1, ACSBG2, CXCR1, SKP1, IL15RA, HSPB1, PPT2, PPIL1, TJP3, MRPL18, SEMA3E, MRPL21, ELOB, ALDH7A1, POLR2D, KCNB1, ACOX2, RPS15, LARS1, EPRS1, ZMAT2, DDB2, KCNJ2, PLA2G12A, AARS1, COL2A1, CSF1R, CPLX1, B4GALT2, CCND2, IL20RA, CCND3, LPAR2, ERCC8, HYAL1, RPS4Y1, PSMB1, RPP21, MRPL19, TXNDC5, FBXW11, MRPL14, RPS8, IL20RB, RPL12, RUVBL1, RPLP0, IRF7, GABRG2, CCL2, GRIN3A, POLR3E, MED16, ACACA, WASF1, ITGB4, HARS2, LAPTM4B, MRPL15, ME2, GALNT13, AP1M2, POLR3D, ATF4, EDN1, SCD, ASAP3, GEMIN8, EXOSC2, CLCA2, RPP40, RPP25L, SEMA5B, SEC11C, TOB1, PARS2, TNXB, PSMB6, INSR, RPL24, SH3GL1, ANAPC11, RPL3, RPL29, PREB, TP73, UBQLN4, GRIA1, SEMA3F, ITGAE, SMAD1, ADRB2, HAP1, RPL17, TFAP4, ICAM3, SLC1A5, YARS2, ADRA1A, RPL15, TNFSF11, SMAD5, F2R, HLA-DOB, MEF2B, ATP6V1B1, CDKN1B, CNOT8, VDAC1, MED24, PLA2G4B, KARS1, MRPL3, NAA38, STX10, SOCS7, EIF3G, LSM4, DPM3, RPL31, CCL27, MRPL24, PLD2, STAT4, HLA-DPA1, RPL19, GLUL, RPL18A, DNASE2, PGAP1, STX8, PLPP2, ALG3, CDC26, SIL1, RPL22, POLR2E, EXOSC4, ID2, CCNB1, RPS18, RPL26L1, RPS3, GGA3, ABLIM3, RPL4, XBP1, EIF3C, EIF4A2, RBM22, EIF4E, RPS14, MOGS, INHBE, PSAPL1, CHMP7, SRP68, NUP88, DNAJB1, SLC3A2, KCNK5, MRPS5, KCNQ5, RPL38, MYH3, NUDT16, EXOSC5, SUMF1, RPL8, RHOD, FARSB, MRPL32, GRK6, POP5, F2RL1, MAN2A1, EPHB3, IL18, PAFAH1B1, GPLD1, SPRY2, HTR3A, FARSA, F12, TP53, RPL36, COL4A4, EXOSC1, KLHL13, MRPL35, RPL23, CCNA2, POP7, MRPL12, POLR2H, CYP4X1, RNF125, CD99, SLC6A11, MRPS9, TICAM1, DVL2, SNU13, LAMA2, SPRY1, CDC25C, RAC3, RPL7, RPL22L1, CUL7, UPF1, PLK1, MAP2K5, QRSL1, RPS21, RPS6KA1, SRP19, YWHAE, AXIN2, ST3GAL4, GLUD2, ALDH1B1, PPP2CA, MID1, PLA2G4E, RPL35, CALML5, VDAC3, CNOT6L, MAD2L1, EIF3H, RPL37, IARS1, ITGA10, NECTIN4, AP1S1, CDC20, SLC27A6, LSM2, MRPS21, NAGPA, PIN1, CNTN1, ARFGAP2, NUP43, GUCY2D, SNRPD1, FH, THBD, CCNA1, ITGA2, UBA52, NCAM2, HDAC3, MRPS11, RPSA2, DCPS, TYK2, RPL11, ARHGEF6, FGFR3, CA5B, ST3GAL3, CCNB2, EIF4EBP1, MRPS7, HSPA4L, TLR1, PIK3CB, POLR2F, CST3, GTF2IRD1, RPL32, PDE5A, LPAR3, CERS6, SEMA6B, CBLC, CISH, ARPC1A, SNRPE, SKIC3, MDH2, ARRB2, FAU, PPIE, RPL13A, RNF5, C2orf15, RPS6, SEPSECS, EXOSC7, B3GNT4, SELENOI, B4GALT5, GM2A, CTNS, MAPKAPK3, EPB41, PDHA1, SPIRE1, MRPL13, DBI, CRB3, RPS13, CAMK2D, SKP2, IL6R, RPL13, CD86, NECTIN1, MKNK2, MAPK10, EIF2S2, FZR1, RAE1, SEMA3G, DKK1, TLR2, RPL14, SEC24B, LIMK2, MRPL4, S1PR5, GJA1, AQP1, PARD6A, ID4, RPS2, FGFR4, PLA2G6, ZCCHC7, DRD2, CLNS1A, GEMIN6, PLXNB1, GAB2, MAP2K6, RPL5, USE1, GALNT14, TXNL4A, ACSS2, POLR1C, TNFRSF21, CTSC, PRPF38A, PPT1, RPS24, MTFMT, MRPL22, FOXO1, HEXB, ABLIM2, GATB, MRPS10, RPS23, EIF3E, PRPF4, CDC34, GUCY1A1, LDLRAP1, RPS20, EIF2B5, LDHB, DUSP1, SRGAP3, PPP2R5D, SCNN1G, JUNB, DPM2, RAD23A, AP3S2, THOC5, SLC36A1, CLDN15, LPCAT1, BNIP1, EXOSC8, THOC6, GP1BA, PDCD4, FUT3, ATP1A1, CA12, NTN1, MRPL36, RSL24D1, RFNG, EPHA6, STAT5B, RBM8A, TUBB, SF3B5, RPL10A, THRA, CPT2, ALDH3A2, NKD1, COL12A1, VTCN1, NUP210L, RPS15A, PLA2G2A, RPS6KB1, RPL7A, MRPL2, POLR1H, FABP5, ESR1, MRPL16, UBE2D2, IFNE, EPHA1, DYNC2H1, BEST2, PLA2G4A, POLR1B, FZD10, UBXN6, PIGV, GRK7, SNRPD3, CCL22, BUD31, MRPS18A, RPS9, NKD2, SLC11A1, RPL35A, PYM1, TAS2R5, TUBAL3, GPC4, B4GALT4, ARHGEF4, MYC, GRHPR, ANAPC10, BIRC3, HMMR, SMPD3, POLR1E, GHR, RPL34, CTNNBIP1, PIAS4, ADORA2B, NUP160, LPCAT4, E2F5, GALNT5, RPL9, MAP2K2, ETS2, RASSF5, PIGL, NARS2, NOTCH3, SMPD2, RXRB, YARS1, HLA-DPB1, VARS2, MRPS15, MRPS6, HNRNPA3, RPS10, PRKX, NLGN4Y, ATP6V1E2, GADD45B, ATP1B3, GABRP, GNA15, F11R, ALOX15B, EIF2B3, ATP6V0B, DPAGT1, FZD6, MAP2K7, ST6GALNAC1, EEF1A1, CSNK1A1, CASP1, DIS3L, NOTCH1, UBE2G2, LPAR6, COL4A1, XPO5, PITX2, RPL30, ALOX12, CHMP4C, LSM7, IFNB1, PTGS1, MRPL34, APC2, MRPL11, SF3A2, GLUD1, CERS4, IMMP2L, GCNT3, CDC23, POLR3G, EXOSC9, XPOT, RPS6KB2, XAB2, FZD5, POGLUT1, EIF1AX, NEU3, HSPD1, RPL37A, MRPL28
Column: 41598_2017_19010_MOESM14_ESM.xlsx-LN1_vs_LN2-Unnamed_71
Caption: of each CoGE related to each 8 + 2 hallmarks. See also Supplementary Tables **7A**  Supplementary table 7A

Genes (622): COL4A1, ANPEP, NME3, SLC3A2, PAPSS1, NDUFB9, AOC2, UQCRQ, NDUFB5, OXSM, CDC37, PRPS2, RPE65, EIF4EBP1, NOTCH3, MED24, BPGM, PTGS1, POLR1C, PGLS, PRKAB2, AASS, LPAR3, FZD10, COQ5, POLR2D, PNLIPRP3, AP3S2, TP53, GGT6, CCND3, PPA2, MCAT, LIPG, EIF4E, ADORA2B, ADRB2, COL2A1, LYPLA2, TRIP10, NDUFV2, RPL15, HYAL3, RPL19, RPS3, MRPL24, ADH5, FOXO1, NDUFA8, RPL13, COX10, PTGES2, UBA52, MRPL16, COX7C, ECSIT, MAPKAPK3, MRPS15, POLR3E, MTFMT, MRPL18, DUSP1, MPV17, ALDH7A1, RPS6, ATF4, STX8, LDHB, ELOVL7, SLC11A1, SLC1A5, ATP5F1C, RPS25, MCEE, ST3GAL3, COL4A4, TAF11, ACSM3, RPL38, GSTA4, DPM3, CFTR, RPS21, MOCS2, POLR1E, HDDC3, PIK3C2G, RGL2, MPV17L2, ADH6, MRPS10, LAMTOR3, CTNS, PFKM, IDH3B, RAPGEF5, COX8A, PNPLA6, ATP5ME, RPL7A, ATP5MC3, MDH2, TAT, CCNA1, AHCY, PCCA, PEX12, TNXB, NDUFA10, PEMT, TXNDC12, AKR1D1, TRIT1, RPL31, UGT1A6, RPL24, POLR2F, NT5C, COL12A1, PPP2R5D, KCNE2, NTPCR, NUDT16, PLA2G12A, PPT2, ESR1, GAPDHS, LPCAT1, PLA2G2A, RPSA2, MRPL35, RDH16, BEST2, LIAS, GTF2H2, FGFR3, SLC12A7, PERP, IFNB1, RPS4Y1, ULK3, PCCB, NUDT12, ME2, GFUS, NDUFS6, CBLC, BCAT2, DBT, KYAT3, ITGB4, UPP1, RPS24, RPS20, PIK3CB, NUDT5, MLST8, GALK1, NOTCH1, GALNT5, MECR, LPCAT4, GPD1L, RPL27, B4GALT4, NAGPA, GGA3, GALNT13, CKMT1A, CAMK2D, CYB5R1, SHMT2, ACSS2, HYAL1, NNMT, SCLY, DNASE2, RPL18A, SULT2B1, RPL3, MAP2K7, UQCR10, THRA, POGLUT1, PLA2G6, UQCRH, MAN2A1, ECI2, ALDH1B1, NT5M, MRPS7, MAPK10, RPS15, ADPRM, PSAPL1, COX5B, RPL37A, GMPR, PNPLA3, SLC2A4, PLA2G4E, RXRB, STK11, RPL9, PEX5, MMACHC, MCCC2, CAMK2B, MAPT, KCNK5, B3GAT3, ENTPD2, CAMKK1, OXCT1, RPL5, MMAB, EPRS1, NDUFA6, MED16, ITGA10, HSD17B4, GRHPR, PRUNE1, QRSL1, CCND2, ATP5MF, UQCRC1, NAPRT, B3GNT4, PSMB1, UQCRB, GTF2IRD1, FKBP5, SYNGAP1, GSTO2, ATP6V0B, POLR3G, SREBF1, CPT2, DVL2, NAGS, EPHX2, PLA2G4B, VDAC3, GM2A, STX10, NDUFS8, C2orf15, CCNH, GLUL, ARRB2, RPL7, GPLD1, NEU3, TBPL1, NDUFA2, GUCY2D, SLC4A5, NDUFB4, HMOX2, SUMF1, HEXB, TAF5, SETDB2, NDUFA7, PDE5A, CAMKK2, COQ3, ALG3, SLC25A17, MRPL32, HSD3B7, COX6C, LTA4H, RPL29, PNPO, HYAL2, CDK7, COL21A1, AK2, PEX11G, PLD2, SCD, ALDH1L2, MRPS11, RASSF5, NDUFS2, NME2, MOGS, ADRA1A, ACSBG2, FLAD1, CCNA2, POLR1B, AFMID, MAP2K2, CTPS2, GGCT, PIGF, GTF2H4, TLR2, HMBS, SEPSECS, CYP1A1, AASDHPPT, KHK, B4GALT2, GADD45B, ATP5PD, BDH2, GCAT, MRPS21, MRPL2, ATP5F1B, MRPL10, MAP2K6, FKBP4, TAF9, CST3, CYP39A1, GLUD2, ALOX15B, SLC19A2, GATB, MRPS6, PAFAH1B1, FZD5, HDAC3, PPCDC, SUCLG1, PSAT1, B4GALT5, IL6R, SLC27A6, ISYNA1, MRPL12, ACOX2, MRPS18A, NDUFA11, COASY, PRKAR1B, TRMU, CERS6, RPL34, NME1-NME2, ATP5F1D, INSR, ODC1, IMPDH2, ATP1B3, NFS1, CHSY3, RAB27B, AKR1C3, LAPTM4B, ENTPD1, PGS1, NDUFS3, RPS6KA1, PPT1, PPOX, ADSL, CYC1, TKT, MPST, HADH, RPL26L1, RPS9, RETSAT, RPL4, RPL12, MRPL19, MAP2K5, RPL32, ACACA, RPL35A, AKR1A1, NUDT2, RPS8, LPAR6, MRPS5, NDUFB7, ATP5MC1, F2R, FGFR4, RPL17, PEX11B, TAF4B, MTHFD2L, ACAT1, POLR3D, VDAC1, STEAP3, SRM, TP73, NIT2, DERA, CERS4, COX4I1, RPL13A, DDIT4, PDSS1, RSL24D1, SMPD2, CCNB1, GPT2, CA5B, RPL37, DPYS, HOGA1, NDUFA13, PYCR1, AMACR, SDHB, ATP5PO, YWHAE, KCNJ11, PRDX6, SRD5A3, GOT2, RPLP0, GUCY1A1, RPL22L1, SORD, PANK3, RPL35, NDUFS4, EEF2, ULK2, MTHFD2, NDUFC1, CTU2, AKR1C1, FH, SFN, ST6GALNAC1, POLR2E, GHR, ACADSB, NDUFAB1, POLR1H, RASAL1, DHRS9, MRI1, ETS2, NME1, KCNJ2, AP1M2, MRPL36, NDUFS5, BDH1, PDSS2, CYP2U1, POLR2G, MRPL21, RPL10A, TXNRD3, GSS, ATP5F1A, GTF2H2C, RAC3, METTL2B, ACOT7, MRPL22, RPL8, PGAP1, RPS10, CSAD, POLR2H, LIPT1, MEF2B, RPS6KB2, NDUFV3, NDUFB10, RPL23, TBP, GAB2, GNPDA1, PFAS, RPS2, HSD17B1, FZD6, COX5A, PDXP, FABP5, CA12, HSD17B6, RPS23, CYP27B1, ESD, AGPAT3, GCNT3, SELENOI, DBI, MYC, RPL14, PHOSPHO2, PEX7, DDB2, MRPL4, PIGV, RPL22, MRPL15, PEX6, NDUFS7, DHODH, MYB, IMPDH1, DECR2, GOT1, ATP5PB, NDUFV1, ALDH3B2, USE1, MIF, MTHFD1L, MRPL13, ITGA2, DCTPP1, CALML5, PDHA1, SLC36A1, STK3, ATP6V1E2, CCNB2, LYPLA1, GCDH, MRPL3, CD82, SLC27A4, PLA2G4A, RAB3D, RPS18, PRKAG1, UCK2, MRPL34, ALDH1A1, POLG2, CTSC, CSF1R, CDKN1B, UQCR11, MRPL14, PLPP2, ALAS1, HSD11B2, GLUD1, MRPL11, ATP1A1, UQCRC2, PPP2CA, PSMB6, MAT2B, DCXR, PIGL, SLC5A1, MOCS1, GSTP1, HSPB1, RPL30, CLCA2, ALOX12, CHEK2, MCCC1, PRKX, MRPL28, DPAGT1, SLC5A6, RPS14, RPS15A, RPL36, MRPS9, MAP4K1, ATP6V1B1, PEX16, PSPH, ACP3, SAT2, RFNG, TAF7, LPAR2, ELOVL6, RPS13, AP1S1, GCLC, ECI1, MKNK2, PPM1D, LAMA2, ATP5F1E, GRK7, PNPLA4, AQP1, BNIP1, FCSK, SESN2, RPS12, STAT5B, APRT, ST3GAL4, SOD1, AK3, FDPS, FAU, GMDS, ELOB, SMPD3, EDN1, FUT3, ALDH3A2, ITPA, TECR, DPM2, RPS6KB1, GALNT14, MVD, PPA1, GNA15, GART, MCL1, RPL11, THEM4
Column: 41598_2017_19010_MOESM14_ESM.xlsx-LN1_vs_LN2-Unnamed_73
Caption: of each CoGE related to each 8 + 2 hallmarks. See also Supplementary Tables **7A**  Supplementary table 7A

Genes (301): MRPL10, FZD10, RPL29, JUNB, FAU, RPS6KB1, PRKX, HLA-DPB1, FZR1, MRPS7, CDC34, ATG4C, ID2, MRPS18A, WDR3, FZD6, MRPL14, RPS2, MRPL13, LAMA2, ANAPC11, VTCN1, UTP6, LDLRAP1, SMAD1, ENDOG, MRPS11, STK11, RABEP1, ATP1B3, MED16, BIRC3, RXRB, RPS9, MAPK10, POP7, THRA, DYNC2H1, F11R, RPL35A, NECTIN1, TLR2, CISH, RPL5, ITGA2, CLEC7A, ICAM3, NHP2, MRPL2, MRPL32, RPL35, MRPL35, C2orf15, CSF1R, RPP25L, SKP2, RPSA2, MRPL11, MRPS5, CBLC, RPS20, MRPL15, TNFSF11, CDC26, GHR, HLA-DOB, PLA2G6, RIOK2, MRPS6, POLR2F, SRP68, MAP2K6, IRF7, RPL7, CALML5, SEC11C, VPS37D, UBE2D2, MRPS21, NOTCH1, CCND3, POLR3D, TUBB, CXCR1, RASSF6, TICAM1, RPS12, CHMP7, RPS25, NKD1, STAT5B, FBXW11, RPL22L1, MID1, ATG4D, ITGB4, RPL9, STAT4, ARRB2, MRPL18, RPL27, RPS6, RPS15A, RPL7A, MRPL24, PIN1, POLR2E, FZD5, PLA2G4E, RPS14, EDN1, RPL3, RPL34, RPS6KB2, RPL13, ANPEP, CCND2, RSL24D1, CNTN1, SH3GL1, PIAS4, F2R, DFFB, MICA, MAP2K2, RAET1E, RPS15, RPL8, AXIN2, MRPL4, STK3, GRK6, PRKAR1B, CASP6, RPL32, RPS24, MRPL28, RASSF5, MRPL34, NOP10, RNF125, TUBAL3, RPL12, CD9, SLC2A4, MED24, TLR1, PPP2CA, RPL24, TBL3, RPL4, RPP40, CD86, ELOB, MDN1, THBD, ASAP3, ITGA10, TCOF1, PIK3CB, TYK2, ADRB2, MRPL21, GP1BA, F12, ULBP1, RPL31, NLGN4Y, TNXB, PTGS1, ULK2, UBA52, NFYB, DDB2, INHBE, MAP2K7, RPL18A, TAF9, RPL36, COL4A1, FOXO1, PRKAG1, SKP1, ACSBG2, IL18, CDC20, CLDN15, NLRX1, POLR2H, GADD45B, ATG4B, TP53, ATP6V1E2, CHMP4C, RFXANK, RPS4Y1, IFNE, LIMK2, POP5, RPL10A, RPL38, RPS3, PLPP2, ATP6V1B1, ARFGAP2, TEAD4, MRPL16, CD99, ANAPC10, IMP4, RAET1G, CCL22, PRKAB2, SNU13, ERCC8, VPS25, RPL26L1, IL20RB, CUL7, RPL22, IFNB1, ESR1, HDAC3, MRPS10, SOCS7, RPS13, PLA2G4A, PLA2G4B, RPL15, RPS10, RPL37, RPL23, KLHL13, IL20RA, UBE2G2, COL2A1, SRP19, POLR3E, ATP1A1, RPL13A, YWHAE, RPL11, RPLP0, PARD6A, HMMR, RPS18, RPL19, RAC3, IMMP2L, DAPP1, ATP6V0B, IL6R, POLR3G, WASF1, CAMKK2, SPRY2, PLD2, RPS23, IL15RA, COL4A4, HLA-DPA1, RPL14, TP73, MRPL19, RPL30, SPRY1, DVL2, MRPS9, GAB2, MICB, MRPS15, CASP1, GLUL, RPS8, CDC23, POLR1C, TNFRSF21, MYC, GUCY1A1, NCAM2, MRPL22, APC2, GNL3, ATF4, CAMKK1, RPL37A, PIK3C2G, CCL2, CCL27, RPL17, MRPL3, GRK7, FGFR3, ULK3, MRPL36, RPS21, NOTCH3, TREM2, FGFR4, MRPL12, ARPC1A
Column: 41598_2017_19010_MOESM14_ESM.xlsx-LN1_vs_LN2-Unnamed_75
Caption: of each CoGE related to each 8 + 2 hallmarks. See also Supplementary Tables **7A**  Supplementary table 7A

Genes (100): SKP2, CSF1R, DNAJA3, CDC25C, CD86, GTF2H2C, JUP, SPRY2, NOTCH3, MRPS18B, TBP, RASSF5, VDAC3, GSTA4, FZD10, FOXO1, ITGA2, ST14, ETV4, GTF2H2, TBPL1, CCND3, YWHAE, CCNA2, MLLT1, KYAT3, H2BC5, FZD5, CBLC, ELOB, COL4A1, RPS6KB2, BIRC3, ESR1, CAMK2B, GLI1, NUPR1, RPS6KB1, EIF4EBP1, CCND2, MEIS1, TCF3, PIK3CB, MYC, DAPK2, SMAD1, COL4A4, AXIN2, GAB2, UGT1A6, DDIT4, FH, RXRB, CDC20, ETV1, ATF4, TRAF4, APC2, CCNA1, TNXB, FGFR3, PDCD4, MAPK10, SUPT3H, FZD6, MLLT3, MAP2K2, ZBTB16, SPINT1, GTF2H4, BCL6, RPS6, GSTP1, TFAP4, IRF7, COL21A1, CYP1A1, ID2, NOTCH1, TLR2, HDAC3, ALDH3B2, LDB1, CALML5, ARHGEF6, MCL1, ADH5, CKS2, CDKN1B, HDAC5, DVL2, TP53, PRKX, SOX4, CAMK2D, STAT5B, LAMA2, GSTO2, RAC3, ADH6
Column: 41598_2017_19010_MOESM14_ESM.xlsx-LN1_vs_LN2-Unnamed_77
Caption: of each CoGE related to each 8 + 2 hallmarks. See also Supplementary Tables **7A**  Supplementary table 7A

Genes (243): TLR1, CAMKK2, PTTG1, NDUFA11, CPSF4, CDK5R1, PPP2CA, H2AZ1, NDUFS4, NDUFC1, FDPS, CLEC7A, ATP5PB, RANBP3, NAE1, NDUFB5, ATP6V1B1, ATP5F1D, MAD2L1, UQCRB, BUB1B, ARPC1A, PLA2G4A, CCNB2, ANAPC10, GABRG2, KLC4, TP53, NDUFS5, FAAP100, PIK3CB, MAP2K7, HLA-DPA1, POLR2F, PRKAG1, ATP5F1C, STAT4, PLA2G4E, TNNT2, RPA1, ETS2, NDUFB7, IRF7, ARRB2, INSR, MAPK10, UQCRH, CYP27B1, FZD6, DSG1, RFXANK, CAMKK1, NDUFA8, HSPD1, HLA-DOB, TP73, NDUFV1, CASP1, TNFSF11, CCL2, KCNJ11, IFNB1, GUCY1A1, NDUFS6, HDAC3, SKP2, FAN1, CDC20, ITGB4, JUP, CD86, ADORA2B, EIF3H, APC2, TLR2, CDC26, PRKX, CRTC1, NECTIN1, ANAPC11, F11R, POLR2D, ITGA2, TAF4B, COX5B, GABRP, ATRIP, HSPB1, NDUFS8, MAP2K2, TICAM1, PTMA, CCND3, NDUFS2, ATP5PO, RORC, FBXW11, GRK6, UQCRQ, ITGA10, MAPT, NDUFB9, C1QBP, CCNA2, COX6C, NDUFA7, SOD1, TUBB, POLI, DVL2, NDUFS3, FZD10, HDAC5, NDUFS7, BHLHA15, ATP5MC1, POLR2H, CAMK2B, GNA15, MAP2K6, POLR3D, TAF5, ATP6V1E2, PTPRN2, SDHB, PMS2, STAT5B, HAP1, DDB2, COX4I1, MYB, POLH, UQCR10, NOTCH1, GPR37, IL6R, CDC34, LAMA2, ATP5F1A, RACK1, ATP5F1E, NDUFA10, MYC, POLR1C, SERPINB13, THOP1, NDUFA6, YWHAE, H2BC5, CHEK2, POLR2G, TOP3A, NDUFA13, IL18, CCND2, XBP1, SKP1, TCF3, RPS6KA1, NDUFB10, SLC2A4, POLR3E, ATP6V0B, TYK2, TUBAL3, NDUFV3, SREBF1, ATP5F1B, VDAC3, NDUFAB1, TMPRSS13, VDAC1, GTF2IRD1, EEF1A1, CDKN1B, F2RL1, SERPINB10, COX8A, UQCRC2, DYNC2H1, CBLC, COX7C, EIF3E, SNRPD1, POLR2E, ATF3, NFYB, POLR3G, EPX, FANCE, HTRA2, CXCR1, UQCRC1, CCNA1, PLA2G4B, NLRX1, ENTPD1, HLA-DPB1, PTPRZ1, ATP5MC3, CDC23, FZD5, UBE2G2, COL4A1, IL15RA, GJA1, WASF1, RAE1, ATF4, AKAP8L, CSK, CYC1, BIRC3, PRPH, CAMK2D, NDUFB4, DRD2, UQCR11, RAC3, UBE2D2, COL2A1, NDUFV2, TMPRSS4, NCAM2, ATP5PD, SNRPD3, CLDN15, SLC29A1, TBP, EME1, DNAJB1, HBA1, COX5A, GRIA1, CFTR, TOP3B, COL4A4, PRKAB2, NDUFA2, MACROH2A1, TBPL1, GRIN3A, CALML5
Column: 41598_2017_19010_MOESM14_ESM.xlsx-LN1_vs_LN2-Unnamed_79
Caption: of each CoGE related to each 8 + 2 hallmarks. See also Supplementary Tables **7A**  Supplementary table 7A

Genes (367): MAPK8IP1, STAT1, PFN4, PXN, PTGFR, PPP3CB, WNT6, INPP5J, ACVR1, CD47, LIFR, LIPE, COL5A2, PPM1B, PMAIP1, TCIRG1, TNFRSF11A, IL13RA1, RALB, ACSL4, ATM, CYP2J2, CD44, RCAN2, TRAF2, ITGB2, MMP9, ITGA11, PPP2R5B, RORA, STX1B, RAB5A, CFLAR, GNG10, SGO1, ORAI3, FYB1, PFKFB4, CACNA1B, SMURF1, RAP1B, GRIN2D, RRAGB, ATP6V0E2, ATP2B4, TBXA2R, RAG1, STAT2, LHB, PI4KA, IKBKG, IFNAR2, SENP2, YWHAH, CAT, FOXO6, NGF, CPEB1, CBL, BIRC2, BMPR2, AKT2, BID, CPT1C, DAAM2, WNT5B, VASP, AKT1S1, CCNE1, ELK1, CLTCL1, DGKG, PPP2R1A, MAPKAPK2, MAPK14, CCNE2, PLCB4, STAT6, STK36, ADCYAP1R1, DCN, RRAS, PLCB1, PIK3CD, NLK, IFNGR2, GK, CACNA2D4, HDAC1, COL4A6, GABBR2, SMAD6, AGRN, CASP8, RICTOR, NFKBIE, CLCF1, P2RX6, COL27A1, THBS3, TEC, STAG2, DUSP8, COL6A3, ATP6V0C, IL18R1, CACNA2D1, ITCH, PLCE1, PAK3, CACNA2D3, GNA12, ITGA1, MAP4K2, PLA2G4C, IMPA1, DNM1, PLCB3, ADCY6, STAG3, CDK6, CREB5, FZD4, TEAD2, TAF6, TAF1L, RELB, SCP2, CDS2, TAF10, MTM1, BAX, COL11A1, INHBA, BTC, BRAF, SOD2, TAF15, SLC8A1, DGKI, LYN, AP2A2, TRAF6, PIP4K2A, RRAGD, ACACB, FZD2, TNFRSF1A, TNFAIP3, RASA3, MAPK8IP2, JAK3, ILK, FBXO43, PAK2, HTR2C, CXCL8, FPR1, MAP2K1, LAMC1, PRKAA1, IL11, GNG4, NFKB2, GNG11, GUCY1A2, MAGI3, ATP6V0D2, PIP4K2C, TEAD1, GNAS, DUSP2, DLG1, CDC16, PRKCA, VANGL2, TAF1, SIPA1, TH, CDC42, TAOK2, SPRED3, COL5A1, ERCC2, ORAI2, AP2S1, CSNK1G1, PKN3, LEPR, GRIN2A, HSP90B1, CACNB4, COMP, ADCY7, NFATC2, IL7, TCF7L1, GRPR, GABRG1, CRKL, PKN2, CACNB3, PIK3CA, CREB3L2, RHOA, MRAS, PAK4, WNT3, PIP4K2B, GTF2F2, AKT3, PRKCQ, SMC1B, ITGA3, GTSE1, NF1, EHHADH, LATS2, P2RX4, SMURF2, RYR1, STXBP1, RAC2, DUSP3, WNT5A, MAPK11, SNAP25, CD8A, CDC45, STX3, LPAR4, FGF5, GABRA2, COL5A3, MOB1A, STIM1, LPAR1, RASA2, RAB5B, CHRM3, CDC14B, THBS2, WNT16, SLC27A2, IFNGR1, HHIP, MMP2, WNT7B, ITGA4, NOTCH4, SHISA5, PTAFR, LEF1, COL6A1, TGFB2, STAT5A, MYLK4, SLC27A1, FZD9, JAK2, TGFB1, GAS1, RAB23, NGFR, ITGB1, PORCN, CREB1, CSF1, SMAD9, LAMA4, PTK2, PTGS2, DLG2, LAMC2, RASGRF1, TRAF1, PPP2CB, STRADB, CREB3L1, CLTA, SPHK2, NOD2, MAPK8IP3, PDGFD, FOXO4, E2F1, PLCG1, GNAI2, MED14, FGF1, AMOT, MED12, LAMA3, OSMR, SLC16A10, WTIP, GABRA3, TAOK1, FGF2, TCF7, APAF1, ICAM1, MGLL, OCRL, HRH1, IL2RB, PLCD1, CACNA1C, CXCL2, PRKCD, EREG, IL15, CCL5, ITGA2B, FLNC, ATP6V0A4, TRADD, AGAP2, IL1R1, GNB4, ATP6V1E1, RPS6KA3, WEE1, TNF, NRG4, KIT, FGFR2, GYS2, CSF2, TBC1D1, ARAF, ATF2, MOB1B, CXCL1, FYN, GLI2, PKN1, CPT1B, PTCH1, TNC, RAC1, SHC3, INHBC, MAP3K11, COL6A2, LCK, NAPA, MAPK3, PRKCE, BMP8B, RRAGC, KL, ITGA7, INPPL1, SESN3, VAV2, PRKACB, ULK1, NFKBIB, ACVR1C, LTBP1, PPARA, GNB5, LAMB3, AP2A1, PRKAA2, IL6
Column: 41598_2017_19010_MOESM14_ESM.xlsx-LN1_vs_LN2-Unnamed_81
Caption: of each CoGE related to each 8 + 2 hallmarks. See also Supplementary Tables **7A**  Supplementary table 7A

Genes (266): GNG11, HMOX1, ADCY6, TEC, CSF2, RRAS, CXCL1, CREB3L2, CCL26, MRAS, PDGFD, MAGI3, SLC16A10, AKT1S1, AKT2, SENP2, RASA3, CACNA1C, GK, CBL, FLOT2, GRK5, PLCB3, CDC42, GABBR2, IMPA1, CDC14B, PRKCE, PRKAR1A, LIPE, AKT3, CCNE2, PRKAA1, CACNB4, MAPK8IP2, SCP2, DUSP2, RAC1, IKBKG, TGFB1, TEAD2, RCAN2, PIK3CA, WNT5A, PAK3, GNB5, NFKB2, NOD2, E2F1, LPAR4, SLC27A1, SPHK2, BRAF, NFKBIB, CASP8, PPP3CB, ENO2, PLCB1, RAB5B, WNT5B, TNFRSF11A, EREG, CREB3L1, CCR10, TH, STAT1, WNT7B, MTM1, VAV2, WNT3, CPT1C, RAP1B, TNFAIP3, JAK2, LCK, BMPR2, PLCE1, PAK2, MMP2, TRAF2, CPT1B, DAAM2, PPP2CB, KIT, CDK6, ITGB1, ITGB2, NOTCH4, FPR1, CDC16, GNB4, PLCG1, CAT, ICAM1, PLCB4, FOXO4, PLCD1, ELK1, YWHAH, HDAC1, DUSP3, CFLAR, WNT6, ITCH, IL15, STAG2, EHHADH, FGF2, RHOQ, FGF5, ATF2, FGF1, DGKI, RRAGC, GNAS, WNT16, BIRC2, NLK, TAOK1, MMP9, RHOA, SIPA1, STAT2, TGFB2, NFATC2, SMC1B, GRK3, PXN, CACNB3, ITGA2B, PTK2, DLG2, CXCL2, FZD4, HSP90B1, RALB, PRKCD, RASGRF1, NFKBIE, MOB1A, PPP1R3B, NGF, TCF7, TCF7L1, IL18R1, CCNE1, IL6, MAP4K2, NF1, PREX1, PFN4, CD8A, NGFR, MOB1B, BMP8B, CREB1, CACNA2D1, PPP1R3C, PRKAR2B, AGAP2, MAP2K1, ACACB, EGLN2, IFNGR1, CXCL8, TNF, FZD2, WEE1, MAPK11, RASA2, LEF1, FZD9, MAPK8IP1, BTC, PIK3CD, MAPK3, PDE3B, PPP2R1A, TF, CACNA2D4, TRADD, PIP4K2C, PIP4K2A, TRAF6, PIP4K2B, ACSL4, PPP1R3F, TEAD1, PPM1B, STAT5A, DLG1, RRAGB, GNA12, MED12, TAOK2, FLNC, GNG4, PFKFB4, GNAI2, CRKL, VANGL2, PLA2G4C, MAP3K11, TIMP1, FOXO6, CACNA2D3, TRAF1, CDS2, NOX1, VASP, FYB1, MAPK14, CREB5, ULK1, GNG10, SOD2, LPAR1, NRG4, RRAGD, CSF1, TNFRSF1A, ADCY7, SLC27A2, DUSP8, INPP5J, PORCN, PI4KA, RAB5A, PTGS2, CACNA1B, IL1R1, DGKG, RAC2, RELB, CCL5, GRIN2A, GYS2, FYN, PPARA, JAK3, MAPK8IP3, MED14, PRKACB, RAG1, ATM, AMOT, LATS2, PAK4, IFNGR2, RICTOR, MAPKAPK2, WTIP, ILK, INPPL1, PRKAA2, LYN, GLI2, FGFR2, OCRL, PRKCA, LHB, SHC3, PRKCQ, ARAF, RPS6KA3, CDC45
Column: 41598_2017_19010_MOESM14_ESM.xlsx-LN1_vs_LN2-Unnamed_83
Caption: of each CoGE related to each 8 + 2 hallmarks. See also Supplementary Tables **7A**  Supplementary table 7A

Genes (304): PABPC5, PTPRM, SYMPK, CCR10, RCAN2, LEF1, XRCC1, CREB5, STAT2, WTIP, ABCA1, BAX, HLA-C, CXCL8, GSTM3, GNB5, WNT5A, UBA7, NOD1, ENO2, TCF7L1, PXN, IRF3, CSF1, CADM3, PIP4K2B, SMC1B, RPS6KA3, ULK1, LAP3, CARD8, JAK2, SLC16A10, ABCA2, MAP2K1, GLI2, PAK4, UBE2S, CD81, CXCL1, ABCB1, DGKI, SELL, JAM2, TRADD, IFNGR2, PLCB3, GGT1, SOD2, APAF1, IKBKG, IL15, RHOA, CREB3L1, MED14, ITGA4, BIRC6, CASP8, ABCD1, PLCB4, RAC1, TEAD1, FYN, HERC4, MTM1, GNG11, GNAI2, WNT3, UBE2D4, FMO4, CBL, GSTM4, NCAM1, STAT5A, STAT1, NECTIN3, WNT5B, ADCY6, BIRC2, ATG7, ABCB4, NFKBIE, TGFB2, TEAD2, GPX8, SNRNP27, INPPL1, PYCARD, MPZ, PRKCE, PLCG1, TRAF2, U2AF2, GTSE1, ICAM1, NGF, PVR, THOC2, TNFRSF1A, PREX1, SMURF2, CARD9, HMOX1, CDC42, CLDN23, IL1RAP, PLCB1, ALDH1A3, CREB1, IRAK4, BMPR2, GUSB, WNT16, FZD4, TNFRSF11A, ITCH, TNFAIP3, MAPK3, JAK3, SMG5, STAG2, IFNGR1, PDCD1LG2, RAC2, AMOT, FZD2, TCF7, FGF1, NTNG2, PIP4K2C, NLGN2, PMAIP1, GGT5, HPRT1, BIRC7, UBA2, CAT, E2F1, WEE1, CDC16, PIK3CA, UBE2W, LHB, MGST2, FMO5, PRKACB, ADCY7, POLM, RELB, SPN, MYD88, PRKCA, CCNE1, SHC3, TRAF1, NOTCH4, INPP5J, MED12, MAPKAPK2, POLR2L, NLRP3, CDC45, BID, PRKAA2, NRXN2, AGAP2, PFKFB4, ATM, ITGB2, ATG5, BRCA2, PRKCD, CCL26, PRKAR1A, PIP4K2A, GNG10, POLD4, VAV2, RHOBTB1, WNT6, IRAK2, UPF3B, NLRP1, PPP2CB, ARAF, PLCE1, POLD1, ITGB1, IL18R1, CD274, PPP2R1A, NEIL1, FOXO4, NCBP1, ATG4A, TIMP1, HLA-DQB1, PPP2R5B, UBA1, HDAC1, RFK, UBE2A, NFKBIB, GGT7, TH, NRCAM, TRAF6, BMP8B, NLK, KLHL9, PML, CAPN2, PIK3CD, MGRN1, ABCA7, PLA2G4C, CRKL, SRSF9, SDC3, YWHAH, VCAN, DHDH, BRAF, PRKAA1, CCNE2, ERCC2, EGLN2, RAG1, MOB1A, HSP90B1, IMPA1, DET1, HLA-A, GNB4, ATF2, MOB1B, FMO3, FZD9, AKT2, AKT3, CDH15, CDS2, PAK3, FOXO6, RPA3, CSF2, BLVRB, CDK6, MMP9, IL6, GLG1, TEC, MAPK14, PRKCQ, CNTNAP1, DGKG, NOX1, NFATC2, MAPK11, CREB3L2, CDC14B, TREX1, PRKAR2B, GRK5, DLG2, CXCL2, LATS2, NECTIN2, PLCD1, CD8A, PAK2, IL1R1, OCRL, CLDN3, UBE2Q2, PPP3CB, TNF, SMURF1, WNT7B, DLG1, UBE2Z, CFLAR, TF, CSTF2, LYN, CCL5, LCK, SAE1, CETN2, SESN3, TGFB1, RAP1B, GRK3, PI4KA, ERCC1, TK1, PTK2, GNG4, TRIM37, NOD2, SHISA5, HLA-G, AOX1, PTGS2
Column: 41598_2017_19010_MOESM14_ESM.xlsx-LN1_vs_LN2-Unnamed_85
Caption: of each CoGE related to each 8 + 2 hallmarks. See also Supplementary Tables **7A**  Supplementary table 7A

Genes (199): STAT5A, BRAF, PRKACB, PLCE1, CPT1C, NPL, CA2, ITGB1, PXN, PPP3CB, FGF2, E2F1, CCNE1, ATM, TEAD2, EREG, NRG4, AKT2, PLA2G4C, FZD4, ITGA2B, CDC14B, FZD9, ERCC1, CBL, CMAS, WNT16, PPP2R1A, PPP2R5B, CDC42, PAPSS2, FOXO4, RASA2, HPRT1, GNG4, AK5, FPR1, NGF, LPAR1, RRAS, SLC27A1, PLCG1, PRKAA2, CSF1, CPEB1, WNT6, AKT1S1, RRAGB, FBXO43, PLCB3, RENBP, CYB5R2, CYB5R3, CAT, CA8, BMPR2, ARAF, BTC, NF1, MAPK3, PRKAA1, RALB, GNAS, DLG1, TALDO1, FYB1, RAB5B, SCP2, VASP, MOB1A, SHC3, FGFR2, TNF, ELK1, WNT7B, WNT5B, ITGB2, CDC16, AGAP2, ILK, PIK3CA, ULK1, AKT3, UGP2, PLCB1, PPP2CB, PDGFD, LEF1, NGFR, GNG10, POLR2L, TYMS, GALE, CCNE2, PPARA, MAGI3, MAP2K1, SPHK2, RAB5A, WTIP, ENTPD8, WNT3, PTGS2, RASA3, LATS2, ACSL4, BMP8B, RAP1B, KIT, PRKCA, POLD4, RPA3, PAK2, CMPK1, NLK, PAK4, POLM, RHOA, NAGK, IL6, GLI2, BIRC2, NFATC2, IKBKG, PIK3CD, SLC27A2, SGO1, AMPD3, MAPK14, LPAR4, RAC1, FZD2, FGF5, MAPK11, H6PD, RAG1, GNAI2, TCF7L1, GRIN2A, STAG3, YWHAH, SMC1B, DLG2, TK1, RPS6KA3, MOB1B, GNG11, PLCB4, FOXO6, TEAD1, MAPKAPK2, HEXA, GUCY2C, RASGRF1, ADCY7, CETN2, SIPA1, RICTOR, UAP1, FGF1, GUCY1A2, PDE2A, CRKL, CDC45, HDAC1, ENTPD4, MRAS, RAC2, PFN4, GK, POLD1, PDE3B, RRAGC, CPT1B, PDE4A, PDE7B, EHHADH, NT5E, ADCY6, PAK3, TCF7, SOD2, GNB4, CDK6, RPE, GNB5, UPRT, WNT5A, TGFB2, AMOT, DCK, ADA, WEE1, STAG2, ERCC2, TGFB1, VAV2, PTK2, RRAGD
Column: 41598_2017_19010_MOESM14_ESM.xlsx-LN1_vs_LN2-Unnamed_87
Caption: of each CoGE related to each 8 + 2 hallmarks. See also Supplementary Tables **7A**  Supplementary table 7A

Genes (297): PPP2R5B, VAV2, CD47, CXCL2, GRK5, SCN5A, CD44, HLA-A, SNAP25, PLCB3, CNTNAP1, PPP2R1A, NLK, PLCE1, WNT6, MAPK11, ADAM17, FZD2, STXBP1, NRCAM, CADM3, CDC42, COL6A3, ATP6V1E1, GLI2, STEAP2, LAMA4, SPHK2, KCNMB4, STAT6, LEF1, PTGS2, SHC3, AGT, ADCY6, FZD4, RAB23, SDC3, CACNA1B, NECTIN3, ADCY7, AP2A2, ITGB1, PAK2, MAPKAPK2, PTK2, ARAF, ITCH, FOXO4, CREB1, CCR10, ITGA3, TIMP1, MMP9, CACNA2D4, GABRA3, AKT3, ITGA2B, PREX1, MYL9, CREB5, MAP2K1, PPP1R12C, FGF1, COL5A2, ACE2, FZD9, AGRN, SPN, PVR, PXN, COX6B2, FTH1, RASA2, APH1B, AP2S1, RRAS, LAMC2, DYNC1I1, PPP2CB, IL13RA1, MYL6, THBS2, STAT5A, ITGA1, CSF2, HMOX1, JAK3, CLTA, PIK3CA, ARHGEF1, PLCG1, LIFR, DTX3, CACNA2D3, CXCL1, DTX2, IL6, CRKL, PRKCA, PAK4, SPRED3, HHIP, LAMC1, DTX1, TF, GNG11, CREM, COX6B1, FGFR2, CSF1, PDGFD, NRXN2, PLA2G4C, OSMR, PSEN2, NUMBL, KIT, ATP6V0D2, GNAI2, CLDN23, TNFRSF1A, TNF, COL6A2, LHB, MGLL, ATF2, JAM2, GUSB, STAT2, PLCB4, COL6A1, COX7B2, PDCD1LG2, STAT1, ATP6V0E2, ITGA7, GNB4, HLA-C, IFNAR2, NAPA, NFATC2, DNM1, WNT5B, RALB, SLC8A1, GNAS, RAP1B, DAAM2, RHOA, CPA3, STX4, MT1E, AVPR2, BLVRB, ATP2B4, IL11, PLCB1, ITGA11, CBL, ATP6V0C, ELK1, RASA3, CFLAR, THBS3, CCL5, WNT16, MT1M, NOD2, NFKBIB, COL4A6, EGLN2, STX1B, CD8A, CACNA2D1, GNB5, GABRA2, MYLK4, HLA-G, CLCF1, CLTCL1, NCSTN, TNC, CACNB3, GUCY1A2, IL2RB, NTNG2, FYN, JAK2, COMP, PAK3, FGF5, HLA-DQB1, ICAM1, IFNGR1, PORCN, IL15, TCIRG1, WNT5A, CACNB4, CCL26, CSNK1G1, TCF7, RAB5A, IFNGR2, ITGA4, CTSA, SCN1B, IL7, PRKACB, NLGN2, HDAC1, PIK3CD, WNT7B, PPP3CB, CREB3L1, CXCL8, RAC1, PRKCQ, COL27A1, NF1, NOTCH4, FGF2, ACTG2, LYN, NGFR, DLL3, CD274, MYH11, GNA12, PRKCE, ENO2, LEPR, GNG10, SELL, TCF7L1, RASGRF1, STX3, COL11A1, RYR1, RAB5B, PRKAA1, BIRC2, MPZ, RAMP1, NOX1, KCNMA1, MRAS, NGF, GABRG1, SLC40A1, CREB3L2, PRKAA2, COL5A3, MAPK3, NCAM1, TNFAIP3, PTPRM, IL18R1, LAMB3, CDH15, TRAF2, PTCH1, ACTC1, PPP1R12A, PFKFB4, CLDN3, AKT2, PRKCD, COL5A1, BRAF, SENP2, TNFRSF11A, RAC2, CASP8, TH, TRADD, VANGL2, GNG4, VCAN, WNT3, AP2A1, LAMA3, MAPK14, FTL, TRAF1, GRIN2A, TRPM2, GLG1, ITGB2, CACNA1C, GRK3, ATP6V0A4, STK36, GAS1, IKBKG, NECTIN2
Column: 41598_2017_19010_MOESM14_ESM.xlsx-LN1_vs_LN2-Unnamed_89
Caption: of each CoGE related to each 8 + 2 hallmarks. See also Supplementary Tables **7A**  Supplementary table 7A

Paper: PMC5792437 (part 52 of 66)
